Source: Rummagene, which extracts columns of genes from supplementary tables. Genes are given as human symbols even where the study used another organism, and not in the table's order.

Genes (6): ACAA1, FABP4, FADS2, GAPDH, SCD, SREBF1
Column: main.nxml--Gene
Caption: were used to generate cDNA by reverse transcription. The primer sequences are listed in **Table 3**  Primer sequences used in this studyGAPDHCEBPαPPARγSREBP1ACCαFABP4ACAA1FADS2SCD

Paper: PMC9822949
